Paper: PMC3472776
Gene lists read by software from the paper's tables and supplementary files (Rummagene). Names were converted to human gene symbols, whatever the organism studied; row order is not kept.

Column: ijms-13-11804.nxml--Protein
Caption: this section we discuss the structural organization and function of the currently characterized proteins (**Table 2**)  Proteins with ubiquitin-like domainsParkinUHRF1UHRF2RAD23BAG1BAT3DDI1DDI2OASLHERPUD1RBBP6UBQLN1 (Ubiquilin)
Genes (9): DDI2, UHRF1, BAG6, HERPUD1, DDI1, OASL, BAG1, RBBP6, UHRF2
